Paper: PMC11811416
Gene lists read by software from the paper's tables and supplementary files (Rummagene). Names were converted to human gene symbols, whatever the organism studied; row order is not kept.

Column: supplementary_materials_hmg_rev_2024-11-23_clean_ddae182.docx-1-Gene_HGNC; supplementary_materials_hmg_rev_2024-11-23_clean_ddae182.docx-2-Gene_HGNC
Genes (6): BUB1B, C2CD3, CRB2, FRAS1, IFT172, TTC8
